Paper: PMC7816297
Source: Rummagene, which extracts columns of genes from supplementary tables. Genes are given as human symbols even where the study used another organism, and not in the table's order.

Column: ol-21-03-12465.nxml--Gene_name
Caption: repair cross-complementing protein (XRCC6), TUBB, histone-lysine N-methyltransferase SUV39H1 and pantetheinase VNN1 as shown in **Table IV**  Fold change of selected genes in JAK2V617F negative vs. positive samplesSRD5A1ANKDD1BMMP7WT1VNN1SUV39H1MYBXRCCTUBB
Genes (8): MMP7, VNN1, WT1, SUV39H1, SRD5A1, ANKDD1B, TUBB, MYB
